Source: Rummagene, which extracts columns of genes from supplementary tables. Genes are given as human symbols even where the study used another organism, and not in the table's order.

Genes (5): PGBD1 NCKAP5 TCERG1L SASH1 TMEM132B
Column: 41698_2021_Article_178.nxml--Nearest_gene
Caption: first stage, the discovery cohort (D) GWAS analysis identified eight suggestive loci (P < **1**)  GWAS results in genome-wide suggestive loci in the PCL discovery cohort, Canadian first replication cohort, PCL second replication cohort, and combined analysesOR (95% CI)AC079776.1NCKAP5PGBD1SASH1TCERG1LTMEM132BPPIAP28RP11-4G2.1

Paper: PMC8280110
